Paper: PMC11331540
Gene lists read by software from the paper's tables and supplementary files (Rummagene). Names were converted to human gene symbols, whatever the organism studied; row order is not kept.

Column: Beilstein_J_Org_Chem-20-2016-s002.pdf-0-Page
Genes (18): FAU, HTR1E, RPS13, RPS15, RPS16, RPS17, RPS18, RPS19, RPS20, RPS21, RPS23, RPS24, RPS25, RPS26, RPS27, RPS28, RPS29, RPS5
